Paper: PMC2724271
Source: Rummagene, which extracts columns of genes from supplementary tables. Genes are given as human symbols even where the study used another organism, and not in the table's order.

Column: gkp425_nar-00809-h-2009-File011.xls-Sheet1-Table_S2_Known_HIF-1_target_genes; gkp425v2_nar-00809-h-2009-File011.xls-Sheet1-Table_S2_Known_HIF-1_target_genes
Caption: [Supplementary Data]
Genes (86): TGFA, PROK1, CP, IGF2, GAPDH, IGFBP1, MXI1, CXCR4, TGFB3, PFKL, PDK1, ABCG2, GPI, CYP2S1, CDKN1A, PGK1, PLAUR, TFRC, IGFBP3, CITED2, NR4A1, BHLHE41, CA9, LRP1, NOS3, FN1, NPM1, BNIP3, ENG, HMOX1, TPI1, LOX, HK2, FURIN, HK1, TGM2, VIM, TF, SERPINE1, EDN1, BHLHE40, FECH, ETS1, GPX3, PFKFB3, MET, COL5A1, PPP5C, NT5E, IGFBP2, MMP14, ITGB2, CCNG2, ID2, HSP90B1, AK3, EPO, EGLN1, ADM, P4HTM, NOS2, ADRA1B, TFF3, SLC2A1, KRT19, CCN2, EGLN3, MMP2, LEP, MCL1, PDGFA, ABCB1, CTSD, TERT, ALDOA, KRT14, CD99, LDHA, BNIP3L, PKM, KRT18, CXCL12, VEGFA, DDIT4, PMAIP1, ENO1

Column: gkp425v2_nar-00809-h-2009-File013.xls-Sheet1-Gene_symbol; gkp425_nar-00809-h-2009-File013.xls-Sheet1-Gene_symbol
Caption: [Supplementary Data]
Genes (496): VLDLR, ALDOC, HK1, CCNE1, TTC17, TNIK, TMEM165, NUP98, ZFC3H1, RYBP, RALGPS1, KPNA4, PLOD2, MFSD2A, SFXN3, PTPN12, BTAF1, KNL1, CNOT8, SLC4A2, ARMC7, SERPINE1, DPY19L2, ENOPH1, SEC24A, SOAT1, ABCG1, DNAJC13, UFM1, TXNIP, MKNK1, NDUFB3, BHLHE40, TMEM45A, P4HA2, GADD45B, MYLK, EPRS1, RRP9, NRDC, SGO2, AIFM1, TPD52, GOLGB1, PPP1R3C, RNMT, IGFBP2, BRAF, TYSND1, EIF2B3, TFAP2A, CNPY2, PPM1B, PGM3, TMX2, RBM6, ZWILCH, DDIT4, BIRC2, PITPNA, MPI, SNCA, TRIM9, STC2, WDR33, SFXN2, FDFT1, MRPL4, ATP5MC1, FUS, MIA3, ACTR1A, IFI30, NTRK2, PLEKHM1, NOP56, SDCCAG8, NSMAF, IGFBP3, ZNF667, CYCS, FKBP7, HPDL, NOLC1, PAPSS2, CHTOP, LOX, BCL2L11, SNRNP70, KLF10, FAM76A, SRPRB, OSER1, TRIM27, TMEM70, MECOM, CCNB1, DEPDC1B, INSIG2, SDK1, PTPN13, RASSF2, ZBTB25, KHDRBS1, FGD6, CDC42EP4, ACAD11, GOLGA8B, PRDM4, RSBN1, ZC3H4, GRK6, EIF4ENIF1, HILPDA, AVPI1, OXSR1, NXF1, SLC35B3, STIM2, AFF1, GAPDH, KPNA2, ST3GAL5, TMCC3, SPTBN1, STARD4, PAIP1, ARRB1, AOPEP, HNRNPC, SQLE, FOXN3, MRPS12, S100A11, PSD3, CAD, ENY2, NEK6, TMF1, MALSU1, GPT2, ELMO1, ELF1, ATF7IP, FSD1L, BNIP3, ELL2, CLINT1, INHA, KDM4C, SOX6, GOLGA1, R3HDM1, MECP2, PRMT6, RSL1D1, UBE2Q1, GANAB, ZDHHC9, BBX, NAMPT, HLX, CRH, ALDH4A1, SLC25A20, TASOR, PIKFYVE, SPAST, VAPB, SLC7A6, MAP3K14, GLCCI1, HES1, HYCC1, CBLB, GLS, CNOT9, SSRP1, DPAGT1, STARD3NL, SRRM2, HIGD1A, ARF4, NF2, PIP4K2B, PARD3B, G3BP1, ACBD5, COX17, MXD1, DHX40, FH, ATF3, RAB5IF, BCL9L, UBQLN1, INTS13, SYT17, USP42, SRSF7, PSMD14, ENO1, DLGAP5, ADISSP, GYS1, FAM13A, RAB20, CHCHD10, RIOX1, MIMS1, CDCA3, CEP55, DNAJC10, FGF11, ANKRD37, DENND5A, CNOT3, APPBP2, MED14, BLTP2, ITGB5, PNRC1, SPAG4, SND1, ALG6, ACACA, CD46, CASP8AP2, PLOD1, RNF123, RBPJ, PA2G4, LYSMD3, TMX4, VDAC1, SEC23A, FAR1, HEY1, KLHL14, GOPC, TMEM200A, PDK4, THAP6, GFPT1, CALU, SEC61G, RSU1, ARID1A, RBBP7, TRAK2, CRISPLD1, TMPO, DHX29, PSIP1, ARHGAP25, NUP93, LRRC20, CCN1, FNDC3B, PGRMC2, TMEFF1, MIF, RAB10, ARK2C, ERO1A, TAOK2, SLC35E1, SLC25A28, RALGAPA2, PDCD11, ISCU, NAGK, PAK2, GTF2F2, HIC2, SLC25A44, TEPSIN, SAMD12, LUC7L2, ATP6V1D, UCP2, SLC31A1, NUCB1, KLHDC1, EBP, FOSL2, ACBD3, NAPA, SLC16A1, TMEM39A, MRPL33, WWP2, P4HA1, SNRPD1, UBE2S, MOV10, SOX4, PSMC4, KDM3A, CLPB, TRIM73, TMEM167B, SIX5, ELOVL5, DBF4, FAM162A, ADAT1, TSLIG3A, CIART, ANXA5, RRAGD, BCL11A, GPR155, MXI1, TMX3, XPNPEP1, TSEN2, CA9, PHLDA1, IVNS1ABP, RARA, NLN, DDIT3, NARF, NRN1, COPZ1, PTGS2, MCOLN2, PER2, DARS1, PDIA5, LCORL, LSP1, EED, PLPP6, PXN, ABCF2, TGFBR1, AP2B1, KLHL24, DCUN1D4, COQ10B, HYOU1, CHAC1, POLR1C, PIM1, HINT1, ASPH, BRMS1, FBXO42, CXCR4, GATAD2B, WWOX, SPRY1, EFNA1, NUP58, RAB8B, PRRC2A, SEPHS1, JMJD6, BHLHE41, CMTR1, CRKL, LDHA, ARHGEF9, PJA2, MLXIP, ZMIZ1, SRSF1, DDX49, TUBG1, ZNF652, PPME1, GAD1, HCFC1R1, EDEM1, STX16, SLC25A13, ENO2, DUSP5, TDRD7, KDM4B, CAST, TFAM, PNMA2, ETFRF1, GOSR2, EDEM3, WSB1, MORF4L2, TRIM2, UBTF, HNRNPM, SLC6A6, ZBTB45, FOXO3, LHFPL3, IKBIP, BAZ1B, GMPPB, ZNF710, PHF12, PPP1R10, EWSR1, DNAJC11, P4HB, FGR, CKS2, AGGF1, CCT3, ASCC1, TIPARP, RIMKLA, STK17B, FBXW7, DIPK2A, SERP1, TIMM23, VAMP1, CLK3, PELO, IRF1, PGAM1, GOLT1B, SRP19, MGAT2, TWNK, EIF1, CTPS1, RASSF4, NR3C1, MGA, STIP1, IKZF5, SEC22C, DPYSL2, PPP1R13L, ANKHD1, PDK3, PIGF, RANGAP1, CANX, YTHDF2, DERL1, EIF2S1, ANAPC13, AKAP12, ERGIC2, CCT6A, PPP1R13B, PAK1, AK2, SERF2, TFDP2, ILF2, ARL5B, ILF3, ZNF689, TPCN1, PGK1, JARID2, PHOSPHO1, PIGA, ETS1, RGS1, EDN1, PIK3R3, CA12, SLC39A10, USP21, PDLIM5, PUDP, COQ8A, ARHGEF1, ANGPTL6, UGGT1, SERTAD1, GCHFR, STAT3, VCP, C1GALT1C1, ZNF148, SERGEF, EOLA1, SNAPC3, ELAVL1, C11orf24, PSME3, TTC7A, P3H2, NDRG1, ZBTB14, ATF7, TREX2, FGFR1OP2, HACD3

Column: gkp425v2_nar-00809-h-2009-File012.xls-Sheet1-Name_1; gkp425_nar-00809-h-2009-File012.xls-Sheet1-Name_1
Caption: [Supplementary Data]
Genes (18): AR, NKX3-1, FOXJ2, STAT5B, ZEB1, FOXQ1, MECOM, ELK1, IRF2, NFE2L1, DEAF1, TFAP2A, IRF1, FOXA2, HNF1A, DMRTA1, SRY, POU2F1

Column: gkp425_nar-00809-h-2009-File015.xls-KEGG-Unnamed_8; gkp425v2_nar-00809-h-2009-File015.xls-KEGG-Unnamed_8
Caption: [Supplementary Data]
Genes (7): PER2, TGFBR1, EPRS1, GYS1, UGGT1, PGAM1, EFNA1

Column: gkp425_nar-00809-h-2009-File015.xls-Protein_interactions-Unnamed_0; gkp425v2_nar-00809-h-2009-File015.xls-Protein_interactions-Unnamed_0
Caption: [Supplementary Data]
Genes (28): NPAT, RXRG, MED1, POLR1B, PNN, CUL2, RANBP9, PDIA2, EXOC8, TUBB2A, GRK3, PLD2, UBQLN1, XPO1, NFATC4, GAST, PSMD4, KAT2B, VCL, IDE, MLST8, ALDH3B1, RASSF8, KPNB1, ANXA1, TUBGCP4, PPP2R5C, DYNLL1

Column: gkp425_nar-00809-h-2009-File014.xls-KEGG-Genes; gkp425v2_nar-00809-h-2009-File014.xls-KEGG-Genes
Caption: [Supplementary Data]
Genes (29): CCNB1, VDAC1, MIF, EFNA1, PPME1, PIM1, SLC16A1, RAB8B, NR3C1, GAPDH, CRKL, NAMPT, EDEM3, PLOD1, DDIT4, ALDOC, RBPJ, FH, CXCR4, PER2, SNRPD1, TUBG1, GOSR2, CAD, LDHA, GYS1, EIF2B3, CYCS, TGFBR1
